Gene lists read by software from the paper's tables and supplementary files (Rummagene). Names were converted to human gene symbols, whatever the organism studied; row order is not kept.

Genes (6): ELAVL1, FUS, PAK1, PRKCA, PTPN22, RUNX1
Column: 11658_2024_610_MOESM1_ESM.docx-0-Table_S1_The_primer_sequence_of_qRT-PCR

Paper: PMC11218243
